Paper: PMC7260065
Gene lists read by software from the paper's tables and supplementary files (Rummagene). Names were converted to human gene symbols, whatever the organism studied; row order is not kept.

Column: CPR-53-e12801.nxml--Target_gene
Caption: act as biomarkers for diagnosis and prognosis in TNBC is also widely observed (Table **4**)  Summarization of the cellular functions of circRNAs in tumorigenesis of TNBCGFRA1BCL11AMTA1CCNE1KIF4APLK1IGF1/FGF2/USF1MMPsITCH1SOCS3FBXW7
Genes (15): ARRB1 BAX BRCA1 DAAM1 DICER1 EPHA2 ETV1 MAP2K7 MCL1 NEDD4L NOTCH1 PRRX1 PRRX2 PTEN TRIM29

Column: CPR-53-e12801.nxml--Target_genes
Genes (9): BCL11A CCNE1 FBXW7 GFRA1 KIF4A MTA1 PLK1 SOCS3 USF1
